Paper: PMC11952469
Gene lists read by software from the paper's tables and supplementary files (Rummagene). Names were converted to human gene symbols, whatever the organism studied; row order is not kept.

Column: media-1.pdf-0-Antigen
Genes (15): CCR4, CCR6, CCR7, CD14, CD19, CD4, CD69, CD8A, ENTPD1, FOXP3, IKZF2, ITGAE, NCAM1, PTPRC, TIGIT

Column: media-1.pdf-21-Inputted_Marker
Genes (17): ATXN1, CD19, CD34, CD4, CD40LG, CD8A, CSF1R, FCER1A, FCGR1A, ITGA2, ITGAM, ITGAX, NCR1, PTPRC, SDC1, SPN, TRB

Column: media-1.pdf-21-Matched_Marker
Genes (18): ADGRE1, ATXN1, CD19, CD34, CD3E, CD4, CD40LG, CD8A, CSF1R, FCER1A, FCGR1A, ITGA2, ITGAM, ITGAX, NCR1, PTPRC, SDC1, SPN

Column: media-1.pdf-22-Inputted_Marker
Genes (7): CD14, CD19, CD38, CD4, IL3RA, ITGAX, NCAM1

Column: media-1.pdf-23-Inputted_Marker
Genes (6): CCR7, CD14, CD19, CD4, CD8A, NCAM1

Column: media-1.pdf-24-Inputted_Marker
Genes (9): CCR2, CD4, CD44, CD8A, FOXP3, ITGA4, ITGAM, ITGAX, TRB

Column: media-1.pdf-24-Matched_Marker
Genes (9): CCR2, CD3E, CD4, CD44, CD8A, FOXP3, ITGA4, ITGAM, ITGAX

Column: media-1.pdf-25-Inputted_Marker
Genes (14): CCR6, CCR7, CD27, CD3E, CD4, CD40LG, CD79A, CD8A, CXCR3, CXCR5, IL7R, KLRB1, MME, NCAM1

Column: media-1.pdf-26-Inputted_Marker
Genes (18): CD14, CD19, CD1C, CD24, CD27, CD34, CD38, CD4, CD40LG, CD8A, CLEC4C, IL3RA, ITGAM, ITGAX, NCAM1, PROM1, SDC1, THBD

Column: media-1.pdf-26-Matched_Marker
Genes (19): CD14, CD19, CD1C, CD24, CD27, CD34, CD38, CD3E, CD4, CD40LG, CD8A, CLEC4C, IL3RA, ITGAM, ITGAX, NCAM1, PROM1, SDC1, THBD
